Source: Rummagene, which extracts columns of genes from supplementary tables. Genes are given as human symbols even where the study used another organism, and not in the table's order.

Genes (8): ADCY6, ADCY5, ADCY1, ADCY7, ADCY2, ADCY8, ADCY4, ADCY3
Column: 13046_2022_2425_MOESM10_ESM.xlsx-CHN_PancProg1_Simplified_Map-Unnamed_5
Caption: of all sections arrayed on the hybrid mouse-human TMA is shown in Supplementary File S**5**  Additional file 10: File S5. Design and details of donor samples used to construct the Hybrid TMA for rapid validation of biomarkers identified in mass spectrometric studies

Genes (32): KIF5B, NUMB, PSEN1, HEY1, JAG2, GSK3B, TP53, ADAM17, HES5, DLL1, JAG1, NOTCH2, NOTCH3, APH1B, LFNG, CDH2, NOTCH1, MAG, DLL4, HES1, WNT4, PSEN2, RBPJ, NOTCH4, MAPK1, WNT1, DTX1, ITGB3, SOX2, CTNNB1, MYC, SFRP2
Column: 13046_2022_2425_MOESM12_ESM.xlsx-Molecules-2000-2022_QIAGEN_All_rights_reserved; 13046_2022_2425_MOESM12_ESM.xlsx-Relationships-2000-2022_QIAGEN_All_rights_reserved_USE_OF_THIS_CONTENT_IS_SUBJECT_TO_THE_TERMS_OF_YOUR_IPA_END_USER_LICENSE_AGREEMENT; 13046_2022_2425_MOESM12_ESM.xlsx-Relationships-Unnamed_2
Caption: Additional file 12

Paper: PMC9400270
